Paper: PMC5732648
Gene lists read by software from the paper's tables and supplementary files (Rummagene). Names were converted to human gene symbols, whatever the organism studied; row order is not kept.

Column: jcarm-19-1.nxml--Unnamed_1
Caption: chart. The main genes involved in HCM, DCM, and ARVC are summarized in Table **1**  Main genes involved in cardiomyopathies (hypertrophic cardiomyopathy, dilated cardiomyopathy, and arrhythmogenic right ventricular cardiomyopathy)aGeneMYH7MYBPC3MYL2TNNT2TNNI3TPM1ACTC1MYL3GLALAMP2PRKAG2
Genes (11): ACTC1, GLA, LAMP2, MYBPC3, MYH7, MYL2, MYL3, PRKAG2, TNNI3, TNNT2, TPM1
